Paper: PMC8818500
Gene lists read by software from the paper's tables and supplementary files (Rummagene). Names were converted to human gene symbols, whatever the organism studied; row order is not kept.

Column: 41232_2021_Article_186.nxml--Inflammation_signal
Caption: are widely accepted, those that have been commonly used for EndoMT analysis include VE-cadherin, PECAM**1**  List of EndoMT-related markers and inflammation-related genes in articles introduced in this reviewHES1HEY1HEY2MKL1/MRTFASNAI1SNAI2TWIST1TWIST2ZEB1ZEB2
Genes (15): C1QA C1QB C5AR1 CCL2 CCL3 CXCL2 ICAM1 IFNG IL1B IL4 IL6 RELA STAT3 TNF VCAM1

Column: 41232_2021_Article_186.nxml--Mesenchymal_gene
Genes (14): ATG16L1 ATG5 CCN2 CDH2 COL12A1 COL1A1 COL1A2 COL2A1 COL3A1 COL6A1 FAP FN1 LAMC2 TP53

Column: 41232_2021_Article_186.nxml--Transcription_factor
Genes (10): MMP14 MMP2 MMP9 NOTCH3 PCOLCE PDGFRB TAGLN TGFBI TNC VIM

Column: 41232_2021_Article_186.nxml--Unnamed_5
Genes (9): HES1 HEY1 HEY2 SNAI1 SNAI2 TWIST1 TWIST2 ZEB1 ZEB2
